Paper: PMC11931866
Gene lists read by software from the paper's tables and supplementary files (Rummagene). Names were converted to human gene symbols, whatever the organism studied; row order is not kept.

Column: 12864_2025_11456_MOESM12_ESM.xlsx-Sheet2-Unnamed_2
Genes (5): H1-4, H1-3, H1-1, H1-5, H1-2
